Source: Rummagene, which extracts columns of genes from supplementary tables. Genes are given as human symbols even where the study used another organism, and not in the table's order.

Genes (8): BAIAP2 CDKN1A EGR1 HOMER1 LZIC RASSF8 RGS17 SRXN1
Column: pone.0211602.s003.docx-0-Gene
Caption: manufacturer’s instructions. LZIC was used as endogenous control. The primer sequences are listed in **S1 Table**  List of primers.(DOCX)  Click here for additional data file

Paper: PMC6424424
